Source: Rummagene, which extracts columns of genes from supplementary tables. Genes are given as human symbols even where the study used another organism, and not in the table's order.

Genes (20): ADRA2A, ADRB2, BAX, CALM2, CAPN10, EPO, FGA, GP6, HSPA1B, IL11, MDM2, NFKB1, NPPB, ROCK2, SELE, SERPINE1, SLC4A7, SOD2, SUMO4, TNF
Column: fneur-09-00497.nxml--Gene
Caption: multiple regression equations were calculated for changes in NFH and S100β at pCPB and 2**4**  Regression data: change in biomarkers from BL: pCPB and 24HSOD2SUMO4GP6CALM2MDM2NFKB1TNFCAPN10NPPBSERPINE1ADRA2ASELEBAXIL11ADRB2SLC4A7HSPA1BFGAROCK2EPO

Genes (11): ADRA2A, BAX, CAPN10, FGA, HSPA1B, NPPB, SELE, SERPINE1, SLC4A7, SOD2, SUMO4
Column: fneur-09-00497.nxml--Symbol_regression_coefficient

Paper: PMC6028620
